Paper: PMC11076509
Source: Rummagene, which extracts columns of genes from supplementary tables. Genes are given as human symbols even where the study used another organism, and not in the table's order.

Column: 41467_2024_48227_MOESM4_ESM.xlsx-Fig_S5A-Unnamed_0
Genes (9): AKT2, ATOX1, COG1, GLRX, OLR1, SNX12, SNX27, VPS18, VPS35

Column: 41467_2024_48227_MOESM4_ESM.xlsx-Fig_S5B-Unnamed_0
Genes (11): AKT2, ATOX1, COG1, COMMD1, GLRX, JUN, OLR1, SNX12, SNX27, VPS18, VPS35
